Source: Rummagene, which extracts columns of genes from supplementary tables. Genes are given as human symbols even where the study used another organism, and not in the table's order.

Genes (1019): AAAS, ABCA2, ABCF3, ABHD11, ABHD16B, ABTB1, ACAP3, ACCS, ACIN1, ACTA1, ACTMAP, ACTN3, ACTR3B, ACYP1, ADAM11, ADAMTSL5, ADAT2, ADAT3, ADCK1, ADPGK, AGAP3, AGAP4, AGAP5, AGAP6, AGER, AGK, AIFM3, AKAP8, AKAP8L, ALDH16A1, ALG13, ALS2CL, AMIGO3, AMMECR1L, AMPD2, AMY2B, ANAPC4, ANKK1, ANKLE1, ANKMY1, ANKRD13D, ANKRD23, ANKRD30BL, ANKRD49, ANKRD54, ANKRD9, ANKS3, ANO8, AOC2, AP2A2, APBA3, APBB3, APTX, ARAP1, ARFGAP1, ARHGAP1, ARHGAP33, ARHGEF7, ARHGEF9, ARIH2, ARL16, ARMCX4, ARRDC1, ARSA, ARTN, ASB3, ASCC2, ASPRV1, ASXL1, ATAD3B, ATF4, ATG14, ATG16L1, ATG16L2, ATG4B, ATG4D, ATP13A1, ATP2A1, ATXN2L, ATXN7L2, AUP1, AVIL, AXIN1, B3GNT9, BAHCC1, BAIAP2L1, BAIAP3, BBC3, BCL2L2-PABPN1, BCS1L, BEST1, BEST4, BGLAP, BIN3, BMP6, BMS1, BNIPL, BRD1, BRD8, BRF1, BTBD9, C10orf62, C12orf76, C17orf67, C19orf18, C19orf44, C1QTNF4, C1QTNF6, C1orf159, C1orf52, C3orf62, C5orf63, C6orf163, C8orf58, CABIN1, CALML4, CALML6, CALY, CAMKMT, CAPN10, CAPN12, CAPRIN2, CAPS, CARD10, CARS2, CASKIN1, CATSPER2, CATSPER3, CC2D1A, CCDC116, CCDC12, CCDC120, CCDC14, CCDC150, CCDC154, CCDC159, CCDC17, CCDC24, CCDC40, CCDC57, CCDC73, CCDC81, CCDC85C, CCDC92, CCNL2, CDAN1, CDC16, CDC37, CDH12, CDHR3, CDK10, CDK11A, CDK11B, CDK18, CDK2AP2, CDK3, CDK5RAP3, CDKL3, CDKL4, CEACAM19, CEL, CELF1, CELF6, CENPN, CENPP, CENPT, CEP164, CEP95, CFLAR, CHADL, CHKA, CHKB, CHPF, CHPF2, CHRNA10, CHRNE, CHTF18, CIMAP1D, CIMIP2A, CIMIP2B, CIRBP, CIRSR, CITED4, CLASRP, CLCN2, CLCN6, CLDN22, CLDN9, CLDND2, CLEC16A, CLEC18B, CLK2, CLK3, CNIH2, CNTROB, COG1, COG4, COG7, COL7A1, COLQ, CORO7-PAM16, CORT, CPA5, CPSF7, CPT1B, CRELD1, CROCC, CRTC1, CRYBB2, CRYBB3, CRYGS, CSNK1G2, CTAGE4, CTBP1, CTCF, CTDSP1, CTIF, CTNS, CTRL, CUZD1, CXXC1, CYP27B1, CYTH1, D2HGDH, DAGLB, DALRD3, DCAF15, DCAKD, DCDC2B, DCST2, DCUN1D2, DDIT3, DDX31, DDX39B, DDX51, DDX55, DEDD2, DEF8, DENND4B, DFFB, DGCR8, DGKD, DGKQ, DHX34, DHX38, DLGAP4, DMAP1, DMPK, DMTF1, DNA2, DNAAF1, DNAH17, DNAJC4, DNASE1, DNASE1L2, DNM2, DOC2A, DOCK6, DOK4, DOT1L, DPP9, DRC12, DRC4, DRC8, DRD4, DRG2, DTX2, DYRK1B, E2F4, E4F1, EBF3, EBNA1BP2, EDC4, EFCAB10, EGFL8, EIF4ENIF1, EIF5AL1, ELL3, ELMOD3, EMILIN3, EML3, ENGASE, ENKUR, ENO4, ENOSF1, EPS8L2, ERAS, EWSR1, EXD3, EXOSC8, EZH1, F8A1, FADS3, FAM131A, FAM133B, FAM151B, FAM184B, FAM193A, FAM193B, FAM9A, FANCA, FANCL, FARP1, FASTKD1, FBLL1, FBRS, FBRSL1, FBXL12, FBXL8, FBXO24, FBXO42, FBXO44, FBXO46, FBXW4, FGF17, FGFR3, FHIT, FIZ1, FKRP, FLYWCH1, FOXD4, FOXD4L1, FOXE3, FOXH1, FOXK2, FRMPD1, FUS, FUZ, FYRD1, FZR1, GABPB1, GABRE, GAK, GARIN1A, GARIN1B, GATAD1, GATAD2A, GBA2, GDF9, GDPD3, GDPD5, GEMIN8, GET4, GGA1, GGA3, GGT7, GHRL, GIGYF1, GMEB2, GOLGA2, GOLGA8B, GPAT2, GPBP1, GPR62, GPS2, GPSM1, GRB10, GRIN3B, GRIPAP1, GRK4, GRM2, GSDMB, GUCA1B, GYS1, HAUS7, HAUS8, HDAC10, HDAC8, HEPHL1, HESX1, HINFP, HIP1R, HIRA, HNRNPH1, HPCAL1, HSD11B1L, HSD17B3, HSF4, HSPA1A, HSPA1L, HSPBAP1, HUS1B, IDUA, IFFO1, IFRD1, IFT122, IFT140, IFT172, IGHMBP2, ILF3, ILKAP, INCA1, ING5, INO80E, INPP5E, INPP5K, INPPL1, INTS3, INTS4, IP6K2, IRF3, IRF5, ITGA7, ITGB1BP2, ITPKC, JMJD7-PLA2G4B, KAT2A, KCNH1, KCNIP2, KCNJ14, KCNK7, KCTD13, KDM2A, KDM2B, KDM4B, KHNYN, KIF12, KIFC2, KIFC3, KLF16, KLHDC4, KLHL17, KLHL22, KRI1, KRTAP5-10, KRTAP5-8, KRTAP5-9, LENG8, LENG9, LETMD1, LIPT1, LLGL2, LMBR1L, LMF1, LMF2, LOXL3, LPIN3, LRCH4, LRGUK, LRIT3, LRP2BP, LRRC37A, LRRC37A2, LRRC37A3, LRRC39, LRRC46, LRRC56, LRSAM1, LTB4R, LTBR, LUC7L, LUC7L3, LY6G5B, LY6G5C, LYG1, LZTR1, MAEA, MAN2C1, MAP3K10, MAP3K12, MAP6D1, MAPK8IP3, MARK3, MAST2, MAST3, MATCAP1, MATN4, MAU2, MBD1, MBD6, MBTPS1, MC1R, MDM4, ME3, MECP2, MED15, MED26, MEF2B, MEN1, METRN, METTL17, METTL22, MIA, MIB2, MICA, MIER2, MKNK1, MKNK2, MLLT1, MLLT6, MMP24, MNT, MORC2, MOV10, MPP4, MRAP, MRFAP1L1, MRRF, MSTN, MTA1, MTG1, MTHFSD, MUC20, MUS81, MUSTN1, MUTYH, MXD4, MYH3, MYH7B, MYL5, MYL7, MYO15B, MYO18A, MZF1, NADSYN1, NAPSA, NASP, NCAPH2, NCOA5, NDOR1, NEK8, NEURL4, NFATC2IP, NFRKB, NFYC, NISCH, NLRP9, NME3, NMRAL1, NOC4L, NODAL, NOL3, NOL8, NOXA1, NOXO1, NPEPL1, NPFF, NPM2, NPPA, NPR2, NPRL3, NR2C1, NRF1, NRN1L, NTN5, NUDT22, NUMA1, NUMBL, NXF1, OFD1, OGFR, ORMDL1, OSBPL2, OSGEP, OTUD5, OVCA2, P2RY11, PABPC1L, PABPN1, PAM16, PAQR6, PARP12, PARP6, PASK, PBX2, PCBP4, PCGF2, PCGF3, PCID2, PCP2, PCSK4, PDE4C, PDXK, PDZD7, PELP1, PGAM2, PGBD2, PHF1, PHKG1, PHKG2, PHRF1, PICK1, PIERCE1, PIGB, PIGQ, PILRB, PISD, PKD1, PKD1L2, PLA2G4B, PLA2G6, PLAC8L1, PLEKHH3, PLXNA2, PLXNB2, PMM2, PNLDC1, PNMT, PNPLA6, POFUT2, POGZ, POLE, POLG, POLI, POLL, POLM, POLR2H, POLR2J2, POLR2J3, POMT1, POMT2, POMZP3, POPDC2, PPAN, PPAN-P2RY11, PPARD, PPIL2, PPP1R12C, PPP1R3E, PPP2R5B, PQBP1, PRAMEF11, PRDM15, PRICKLE4, PRKCZ, PRKD2, PRKRIP1, PRMT7, PRPF3, PRPF39, PRPF40B, PRR14, PRR22, PRR4, PRRT4, PRSS27, PRSS36, PRSS50, PSD2, PSME2, PSPN, PTBP1, PTOV1, PTPN18, PXN, QRICH2, QTRT1, RAB11FIP3, RAB40B, RAB40C, RAB4B, RABEP2, RABGGTA, RABL2A, RABL2B, RAD52, RAD9A, RANBP17, RANBP3, RANGAP1, RAPGEFL1, RAPSN, RARA, RASL10A, RASSF4, RASSF7, RAVER1, RBM10, RBM14, RBM17, RBM28, RBM39, RBM4B, RBM5, RBM6, RCN3, REP15, REXO1, RFPL3, RGL2, RGL3, RGS12, RGS14, RHBDL1, RHCE, RHD, RHOT2, RHOXF1, RIBC1, RILPL1, RINT1, RNF207, RNF208, RNF25, RNF31, RNF32, ROBO3, RS1, RTEL1, RWDD3, S100PBP, SAFB2, SAP25, SARS2, SBF1, SCGB3A2, SCMH1, SCNN1D, SCT, SDR39U1, SDR9C7, SEMA3B, SEMA6C, SERTAD3, SETD1A, SETD4, SETD6, SFI1, SFSWAP, SGSH, SGSM2, SH2B1, SH2D6, SH3GLB2, SH3PXD2A, SIN3B, SIRAL2, SIRT6, SKIC2, SKOR1, SLC10A4, SLC12A7, SLC13A4, SLC22A14, SLC22A5, SLC23A3, SLC25A14, SLC25A2, SLC25A28, SLC25A29, SLC25A34, SLC25A41, SLC26A11, SLC29A2, SLC35E2B, SLC5A10, SLC7A10, SLC9A8, SLX4, SMAD3, SNAPC4, SNRNP35, SNRNP70, SPACDR, SPAG8, SPATA20, SPATA7, SPDYA, SPDYE1, SPG7, SPIN2B, SPPL2B, SPRN, SPSB3, SRA1, SRF, SRRT, SSBP4, SSH3, ST7L, STAG3, STAT6, STK31, STK36, STK38, STRADA, STRC, STX16, STX4, SUDS3, SUGP1, SUN1, SUPT5H, SUPT7L, SYCE1L, SYMPK, SZT2, TAF1C, TAGLN3, TAS2R20, TBC1D10B, TBC1D20, TBC1D22B, TBC1D25, TBC1D3, TBC1D3F, TBC1D8, TBX19, TBX6, TCAP, TCF15, TCTN1, TDRD10, TDRD3, TEAD3, TECPR2, TEKT5, TELO2, TESK1, TFAP4, TG, TGIF1, THBS3, THOC1, THOC6, THRA, THUMPD2, TIA1, TICAM1, TIPRL, TMCO4, TMEM120B, TMEM151B, TMEM200B, TMEM214, TMEM221, TMEM234, TMEM39B, TMEM8B, TMEM91, TMPRSS5, TNFRSF6B, TNIP2, TNK2, TNPO2, TOE1, TOM1L2, TOP3B, TP53I13, TPCN1, TRA2A, TRADD, TRAF3IP2, TRAF4, TRAK1, TRAPPC2, TRIM25, TRIM3, TRIM41, TRIM7, TRIM73, TRIM74, TRIOBP, TRIP6, TRIT1, TRMT1, TRMT2A, TRMU, TRPC4AP, TRPT1, TSC1, TSC2, TSNAXIP1, TSSK3, TTC21A, TTC23, TTC32, TTC7A, TTLL3, TUBG2, TUBGCP2, TUBGCP6, TYK2, U2AF1, U2AF1L4, UBQLNL, UBXN11, UCKL1, UCN, UCP3, UIMC1, ULK1, ULK3, UNK, UPF1, UPF3A, UPK3B, UQCRHL, URGCP, USP20, USP35, USP40, USP50, USP6, VARS2, VCF1, VPS39, VPS4A, VPS53, VPS8, VRK2, WDR13, WDR27, WDR37, WDR5B, WDR6, WDR73, WDR74, WDR75, WDR90, WDR91, WFIKKN1, WHR1, XKRX, XPO6, XRRA1, YBX2, YJEFN3, YPEL1, YPEL3, YTHDF1, ZBTB17, ZBTB40, ZBTB46, ZBTB48, ZBTB49, ZBTB7B, ZC3H11A, ZC3H4, ZCCHC7, ZCCHC8, ZDHHC11, ZDHHC8, ZFP2, ZFYVE27, ZGLP1, ZMIZ2, ZMYND10, ZMYND8, ZNF133, ZNF140, ZNF177, ZNF18, ZNF182, ZNF19, ZNF195, ZNF20, ZNF202, ZNF205, ZNF211, ZNF212, ZNF213, ZNF226, ZNF23, ZNF233, ZNF248, ZNF26, ZNF263, ZNF266, ZNF276, ZNF3, ZNF317, ZNF324B, ZNF335, ZNF337, ZNF345, ZNF362, ZNF384, ZNF394, ZNF404, ZNF410, ZNF419, ZNF433, ZNF44, ZNF443, ZNF446, ZNF467, ZNF497, ZNF513, ZNF546, ZNF547, ZNF554, ZNF557, ZNF558, ZNF559, ZNF559-ZNF177, ZNF564, ZNF565, ZNF577, ZNF596, ZNF598, ZNF600, ZNF629, ZNF682, ZNF688, ZNF69, ZNF691, ZNF692, ZNF700, ZNF732, ZNF746, ZNF75A, ZNF75D, ZNF763, ZNF780A, ZNF786, ZNF789, ZNF79, ZNF814, ZNF821, ZNF823, ZNF839, ZNF84, ZNF862, ZNG1F, ZNRF1, ZRSR2, ZSCAN21, ZSCAN5A
Column: Table2.xlsx-Table_S2-2-Unnamed_7

Genes (2034): AACS, AAGAB, ABCB5, ABCB9, ABCC10, ABCC4, ABCC5, ABCD1, ABHD4, ACACA, ACBD6, ACBD7, ACLY, ACSBG2, ACSL4, ACTL6A, ACTL6B, ACTL8, ACTN4, ACTR8, ADAD1, ADAM15, ADAM22, ADAM23, ADAMTS16, ADAMTS20, ADCY6, ADD1, ADM2, ADRA2C, ADSL, AFF2, AFG2A, AFP, AGAP1, AGBL3, AHRR, AKIP1, AKR1B10, AKR1B15, ALCAM, ALDH18A1, ALG6, ALPI, ALPK2, ALX1, ALX3, AMBN, AMBRA1, AMMECR1, AMN1, ANAPC5, ANKRD13B, ANKRD27, ANKRD29, ANKRD30A, ANKRD33, ANKRD34A, ANKRD34B, ANKRD45, ANKRD52, ANKS1B, ANKS6, ANLN, ANO10, ANO2, ANP32E, ANXA2, AP1B1, AP2A1, APEX2, APIP, APLF, APLN, APOBEC3B, AQP10, ARF3, ARHGAP11A, ARHGAP19, ARHGAP28, ARHGAP39, ARHGEF11, ARHGEF18, ARHGEF37, ARID3A, ARID3B, ARL17A, ARL2BP, ARL4A, ARL6IP6, ARPC5, ARPP19, ASAP3, ASB11, ASB15, ASB16, ASF1A, ASF1B, ASPM, ASPNAT, ASRGL1, ASZ1, ATAD2, ATAD5, ATAT1, ATF6B, ATG7, ATP2A2, ATP4A, ATP6AP1, ATP6V0A4, ATP6V1E2, ATP6V1F, ATXN2, ATXN7L3, ATXN7L3B, AURKA, AURKB, AXDND1, B4GALNT1, B4GALNT2, BAIAP2L2, BAK1, BARX1, BAX, BCAM, BCAN, BCAS1, BCAS4, BCAT2, BCL7A, BCL9, BCL9L, BCORL1, BCR, BEND3, BFSP1, BFSP2, BIRC5, BLM, BLOC1S3, BLTP2, BLVRA, BMF, BOLA3, BPGM, BRAP, BRCA1, BRDT, BRI3BP, BRIP1, BRPF1, BSND, BTG3, BTNL3, BTNL8, BUB1, BUB1B, BUB3, BUD13, C10orf88, C12orf56, C17orf58, C17orf75, C18orf54, C1GALT1, C1QL1, C1QL4, C1QTNF9B, C1orf216, C20orf202, C20orf96, C21orf58, C2CD4D, C2orf15, C2orf66, C4orf46, C5orf34, C5orf58, C9orf40, C9orf57, CA10, CA12, CABLES2, CABYR, CACNA1E, CACNG1, CACNG4, CAD, CADPS2, CAGE1, CALCR, CAMK2G, CAMK2N2, CAMKV, CANT1, CAP2, CAPN1, CAPN9, CARD18, CASC3, CASK, CASP2, CBFA2T2, CBR3, CBX1, CBX2, CBX3, CBX4, CBX5, CBX8, CCDC110, CCDC134, CCDC138, CCDC142, CCDC15, CCDC28B, CCDC34, CCDC43, CCDC77, CCDC93, CCDC97, CCL20, CCL25, CCNA2, CCNB1, CCNB2, CCNE1, CCNE2, CCNF, CCNK, CCNO, CCT6A, CD109, CD24, CDC20, CDC20B, CDC23, CDC25A, CDC25B, CDC25C, CDC45, CDC6, CDC7, CDCA2, CDCA3, CDCA4, CDCA5, CDCA7, CDCA7L, CDCA8, CDH10, CDH18, CDH24, CDH8, CDH9, CDK1, CDK2, CDK4, CDK5R1, CDK5RAP2, CDK7, CDKAL1, CDKN2A, CDKN2B, CDKN2C, CDKN3, CDON, CDT1, CDX2, CDYL, CEACAM20, CEBPG, CELA3A, CELF3, CELF4, CELF5, CELSR2, CELSR3, CEND1, CENPA, CENPE, CENPF, CENPH, CENPI, CENPK, CENPL, CENPM, CENPO, CENPQ, CENPW, CEP128, CEP152, CEP19, CEP250, CEP55, CEP72, CEP78, CEP85, CEP89, CETN2, CFAP144, CGA, CHAF1A, CHAF1B, CHD1L, CHD4, CHEK1, CHEK2, CHGA, CHML, CHODL, CHP2, CHRM3, CHRM4, CHRNA3, CHRNA5, CHRNB2, CHRNB4, CHST14, CHST5, CHST6, CIB2, CIT, CIZ1, CKAP2, CKAP2L, CKAP4, CKAP5, CKLF, CKLF-CMTM1, CKMT1A, CKMT1B, CKS2, CLCC1, CLCN1, CLCNKA, CLDN19, CLEC2L, CLGN, CLIC1, CLSPN, CLUL1, CLVS2, CMTM4, CNFN, CNGB3, CNKSR2, CNNM4, CNOT10, CNOT3, CNOT6, CNOT8, CNR1, CNTNAP4, COCH, COL24A1, COL2A1, COLEC12, COMMD2, COMMD8, COPG2, CORO2A, COX7B2, COX8C, CPA2, CPA6, CPAP, CPD, CPSF3, CREB3L2, CREG2, CRHR2, CRISP2, CRNKL1, CS, CSAG1, CSE1L, CSMD1, CSMD2, CSMD3, CSNK1D, CSNK1G1, CSNK2A1, CSPG5, CSTA, CSTB, CSTF2, CSTF3, CSTL1, CSTPP1, CT45A5, CTAG2, CTDSP2, CTPS2, CTSA, CTXN2, CUEDC1, CWF19L1, CXCL17, CYB561D1, CYP19A1, CYP27C1, DACH2, DAGLA, DAND5, DARS2, DBF4, DBF4B, DBR1, DCAF12L1, DCAF12L2, DCAF4L1, DCAF4L2, DCAF7, DCAF8L1, DCAF8L2, DCC, DCDC1, DCLK3, DCLRE1B, DCLRE1C, DCP2, DCST1, DCTN1, DCTN2, DDN, DDOST, DDX11, DDX20, DDX23, DDX27, DDX4, DDX53, DEK, DENR, DEPDC1, DEPDC1B, DFFA, DGKB, DGKI, DGKK, DHDH, DHX35, DHX37, DHX40, DHX57, DIAPH3, DIO2, DISP2, DKK1, DKKL1, DLG5, DLGAP5, DLK1, DLK2, DLX1, DLX2, DLX5, DLX6, DMC1, DMWD, DNAH11, DNAH12, DNAH14, DNAH3, DNAJB11, DNAJB6, DNAJC14, DNAJC2, DNAJC5, DNAJC6, DNAJC9, DNAL4, DNM1L, DNMT1, DNMT3A, DNMT3B, DOCK3, DONSON, DPF1, DPF2, DPP3, DQX1, DRC10, DRC9, DRGX, DROSHA, DRP2, DSCC1, DSN1, DSTYK, DTL, DTNA, DTYMK, DUS4L, DUSP12, DUSP13B, DUSP7, DUSP9, DVL2, DVL3, DYDC2, DYNC1H1, DYNC2LI1, DZIP3, E2F1, E2F2, E2F3, E2F5, E2F6, E2F7, E2F8, ECT2, EDC3, EED, EFCAB11, EFNA3, EFTUD2, EGF, EID2B, EIF2B1, EIF2S3, ELAVL1, ELAVL2, ELFN2, ELOVL1, ELOVL3, EML6, EMX1, ENAH, ENOPH1, ENPP6, ENTPD2, ENTREP3, EPDR1, EPHA5, EPHX4, EPPK1, EPS8L3, ERC2, ERCC3, ERCC6L, ERCC8, ERMP1, ESCO2, ESM1, ESPL1, ESYT3, ETAA1, ETV4, EVI5L, EVX1, EXO1, EXOG, EXOSC10, EXOSC9, EXT2, EXTL3, EYA1, EYA4, EZH2, FABP6, FADS1, FADS2, FAF2, FAIM, FAM111B, FAM133A, FAM161A, FAM168B, FAM171A2, FAM178B, FAM24B, FAM53C, FAM90A1, FANCB, FANCD2, FANCE, FANCF, FANCG, FANCI, FANCM, FATE1, FBF1, FBN3, FBXL18, FBXL20, FBXL22, FBXO27, FBXO32, FBXO36, FBXO43, FBXO45, FBXW10, FBXW10B, FEN1, FER1L5, FER1L6, FERMT1, FEZF1, FGD1, FGF12, FGF13, FGF19, FHAD1, FIGNL1, FIGNL2, FIRRM, FITM2, FKBP11, FKBP1A, FKBP1B, FKBP6, FKBP9, FLRT1, FLVCR1, FLYWCH2, FMN2, FMO1, FN3KRP, FNDC8, FNTB, FOXD2, FOXG1, FOXK1, FOXL2, FOXM1, FOXN4, FOXRED2, FSIP2, FSTL4, FSTL5, FTSJ3, FUCA2, FUNDC1, FUT2, FZD6, G6PC3, G6PD, GAB4, GABRA2, GABRA3, GABRG2, GABRG3, GABRQ, GABRR3, GAD1, GAGE1, GAGE12J, GAGE2A, GALNT10, GAST, GBF1, GCG, GCM1, GCNT3, GDAP1, GDF1, GDF10, GDPD1, GGNBP2, GHRHR, GINS1, GINS2, GINS3, GINS4, GJA10, GJA9, GJB7, GJD3, GLA, GLB1L, GLB1L3, GLDN, GLMN, GLP1R, GM2A, GMNN, GMPS, GNA12, GNAL, GNAZ, GNB1, GNB5, GNG4, GNGT1, GNPDA1, GNS, GOLGA3, GOLGA6L9, GOLPH3L, GOLT1B, GPATCH1, GPC3, GPD1L, GPD2, GPR107, GPR137C, GPR150, GPR158, GPR19, GPR37L1, GPR39, GPRC5D, GPRIN1, GPSM2, GRAMD1A, GRB2, GRIA2, GRIK4, GRIN2C, GRN, GRPEL2, GSDMC, GSK3A, GSTA4, GSTCD, GTF2E1, GTF2H2, GTF2IRD1, GTF3C1, GTF3C2, GTPBP2, GTSE1, GTSF1, GUCY2C, GXYLT2, HAPLN1, HAUS1, HAUS2, HAUS3, HAUS5, HAVCR1, HBE1, HCAR1, HCFC1, HCN2, HDAC1, HDAC11, HDAC2, HDGFL1, HEATR6, HELLS, HEPACAM2, HIC2, HIF1AN, HJURP, HLTF, HMGA1, HMGA2, HMGB2, HMGN1, HMGN4, HMGXB3, HMMR, HNRNPA3, HNRNPUL1, HNRNPUL2, HOXA10, HOXA11, HOXA13, HOXA3, HOXA5, HOXA6, HOXA7, HOXA9, HOXB13, HOXC10, HOXC13, HOXC5, HOXC6, HOXC9, HOXD1, HOXD10, HOXD11, HOXD13, HOXD3, HOXD4, HOXD8, HOXD9, HPDL, HPS4, HS6ST2, HS6ST3, HSDL1, HSF2, HSF2BP, HSPA14, HTR1D, HTR2C, HTR3B, HTR4, HTT, HYOU1, IBSP, ICMT, IFT52, IFT54, IFT56, IFT81, IGDCC3, IGDCC4, IGF2BP1, IGF2BP2, IGF2BP3, IGSF1, IGSF3, IKBIP, IL12A, IL17D, IL1RAPL1, IL31, IL31RA, ILDR2, INCENP, INPP5J, INSC, INSL6, INSRR, INTS8, IP6K1, IPO9, IQCB1, IQCC, IQGAP3, IRAK1, IRAK1BP1, IRGQ, IRX3, IRX5, IRX6, ISL2, ISM2, ISX, ITGA6, ITGB1BP1, ITGB3BP, ITGB5, ITPKA, IZUMO1, JARID2, JRKL, KATNB1, KAZALD1, KCNC1, KCNE3, KCNG3, KCNH5, KCNH6, KCNJ11, KCNJ6, KCNMB3, KCNN1, KCTD5, KCTD7, KDM1A, KDM4A, KDM4D, KDM5B, KHDC1L, KHSRP, KIAA0319L, KIAA1210, KIAA1328, KIAA1549, KIAA1614, KIF11, KIF14, KIF15, KIF18A, KIF18B, KIF20A, KIF20B, KIF23, KIF24, KIF2C, KIF3B, KIF4A, KIF7, KIFC1, KIN, KLC2, KLC3, KLF13, KLHDC8A, KLHL31, KLHL34, KLHL38, KLHL7, KNTC1, KPNA2, KPNA7, KPNB1, KRABD5, KREMEN1, KRT12, KRT20, KRTAP7-1, L3MBTL1, LAMA3, LAMB4, LAMC1, LAPTM4B, LARP1, LARP4B, LASP1, LCLAT1, LCN2, LCORL, LCTL, LDLRAD1, LEKR1, LGALS14, LHFPL4, LHX3, LHX4, LHX9, LIG1, LIG3, LIMK1, LIN28A, LIN28B, LIN9, LLGL1, LMNB1, LMNB2, LRFN2, LRFN5, LRIF1, LRP11, LRP2, LRP4, LRR1, LRRC1, LRRC26, LRRC3B, LRRC42, LRRC57, LRRC8D, LSM14A, LSM14B, LTA4H, LUZP4, LY6K, LYG2, LYPD1, LYRM2, LYSMD4, LYZ, MACROD2, MAD2L1, MAEL, MAFA, MAFG, MAGEA1, MAGEA10, MAGEA11, MAGEA12, MAGEA3, MAGEA4, MAGEA6, MAGEA8, MAGEB1, MAGEB16, MAGEB2, MAGEB6, MAGEC1, MAGEC2, MAGEC3, MAGED1, MAGED2, MAGEE1, MAMSTR, MANEAL, MAP2, MAP3K13, MAP3K4, MAP4, MAP4K2, MAP4K4, MAP7D2, MAPK12, MAPK3, MAPK8IP2, MAPK9, MAPKAPK3, MAPKAPK5, MAPKBP1, MAPT, MARK4, MASTL, MAVS, MCCD1, MCM10, MCM2, MCM3, MCM4, MCM5, MCM6, MCM7, MCM8, MCU, MDGA2, MDK, MED20, MED22, MED24, MEGF8, MELK, MEMO1, MEOX2, MEP1A, MEPE, MESP1, MESP2, METAP1, METTL3, METTL4, METTL6, MEX3A, MEX3D, MFF, MFSD2B, MGAT4A, MICALL1, MID1IP1, MIOX, MIPOL1, MIS18A, MISO1, MITD1, MKI67, MKKS, MKRN3, MLEC, MLLT11, MMEL1, MMP11, MMS19, MMS22L, MND1, MNS1, MOSPD1, MPHOSPH6, MPP7, MPV17, MPZL1, MRAP2, MRPL50, MRS2, MS4A10, MSH2, MSH4, MSH6, MSI1, MSMB, MTA3, MTBP, MTHFD1L, MTNAP1, MTNR1B, MTOR, MUC13, MUC15, MYADML2, MYB, MYBL1, MYBL2, MYBPC1, MYBPHL, MYCBP, MYCN, MYH1, MYLK2, MYLK3, MYO18B, MYO19, MYO1A, MYO1H, MYO5C, MYT1, MZT1, NAA11, NAA38, NAA40, NAALADL1, NAE1, NANP, NAP1L1, NAPB, NBPF4, NCAPD2, NCAPG, NCAPG2, NCAPH, NCBP2, NCDN, NCSTN, NDC80, NDRG1, NDRG3, NDST4, NEB, NECAB3, NEDD4L, NEIL3, NEK2, NEU1, NHSL3, NIF3L1, NIPA2, NIPAL3, NKAIN1, NKAIN2, NKIRAS2, NKX2-2, NKX3-2, NLK, NLRP4, NMB, NME6, NOMO1, NONO, NOS2, NPB, NPC1, NPEPPS, NPFFR2, NPHS1, NPPB, NPTN, NQO1, NR0B1, NR2E1, NR5A1, NRAS, NRCAM, NRG2, NRM, NT5DC3, NUAK1, NUCB2, NUDT1, NUDT17, NUF2, NUP107, NUP205, NUP210, NUP37, NUP43, NUP62, NUP85, NUP93, NUSAP1, NXF2, NXF2B, NXPH1, NXPH4, NXT2, OGG1, OIP5, OLA1, OLFM3, ONECUT2, OPA3, OPHN1, OPN1SW, OPTN, OR12D2, OR13A1, OR1F1, OR2B6, OR4N4, OR51B5, OR56A3, OR7C1, OR8G5, ORC1, ORC3, ORC6, OSBP2, OSBPL3, OSGEPL1, OSR2, OTUB2, OTX1, P2RX4, P4HA2, PABPC3, PACSIN1, PACSIN2, PAFAH1B3, PAGE1, PAGE2, PAGE2B, PAGE5, PAK1, PALB2, PANX3, PAQR4, PARD6G, PARG, PARN, PARP2, PATZ1, PAX6, PAX8, PAXIP1, PBK, PCIF1, PCNA, PCSK1, PCSK1N, PCSK5, PDCD7, PDCL, PDCL3, PDE6A, PDGFRL, PDIA2, PDSS1, PDZD11, PEG10, PFAS, PFDN4, PFKFB2, PFKFB4, PFN4, PGBD1, PGC, PGD, PGS1, PHEX, PHF14, PHGR1, PI15, PI4KA, PIAS3, PIF1, PIGC, PIGF, PIGG, PIGS, PIGU, PIGX, PIGZ, PIK3R2, PIP4K2B, PIP4K2C, PITX1, PITX2, PKIB, PKMYT1, PKN1, PKN3, PKP4, PLA2G1B, PLA2G4C, PLAG1, PLCB1, PLCD4, PLCG1, PLCH1, PLEKHH1, PLK1, PLK4, PLOD3, PLXNC1, PM20D2, PMCH, PMFBP1, PNCK, PNMA3, PNMA5, POC1A, POC5, POGK, POLA1, POLA2, POLD1, POLD3, POLDIP3, POLE2, POLG2, POLQ, POLR3A, POLR3F, POM121C, PON2, POP1, POPDC3, PORCN, POTEE, POTEF, POTEM, POU2F1, POU2F3, POU3F2, PPARG, PPEF1, PPFIA3, PPHLN1, PPIH, PPIL6, PPIP5K1, PPM1E, PPM1F, PPME1, PPP1CC, PPP1R14D, PPP4R1, PPP5C, PPP6R1, PPT2, PRAME, PRC1, PRDM4, PRDM7, PRDM9, PRELID2, PRIM1, PRIM2, PRKAA2, PRKCA, PRKCI, PRMT3, PRPF38A, PRPF4, PRR11, PRR12, PRR15, PRR19, PRR7, PRRC2A, PRRT3, PRSS56, PRTFDC1, PSG4, PSMA8, PSMD10, PSMD14, PSPC1, PSPH, PSRC1, PTGFRN, PTH2R, PTPDC1, PTPN23, PTPRA, PTPRF, PTPRJ, PTTG1, PUS7, PXDNL, PXMP4, PYCR1, PYDC1, PYGB, QRICH1, QSOX2, R3HDM1, RAB11FIP4, RAB15, RAB23, RAB3A, RAB3B, RAB3C, RAB5B, RABIF, RACGAP1, RAD1, RAD18, RAD51, RAD51AP1, RAD51B, RAD51C, RAD51D, RAD54B, RAD54L, RAD9B, RAE1, RALA, RALBP1, RALY, RAP2A, RBBP4, RBBP7, RBFOX1, RBL1, RBM15B, RBM19, RBM3, RBM45, RBM46, RBMX, RBP2, RCC1, RCE1, RCN2, RDH8, RDM1, RECQL4, REEP2, REEP4, REG1A, REG1B, REG3A, RFC3, RFC4, RFC5, RFPL4B, RFT1, RFWD3, RFX5, RFX6, RFXAP, RGS20, RGS9BP, RHEBL1, RHO, RHOBTB2, RHOXF2, RHOXF2B, RIBC2, RIMS2, RIMS3, RIPK2, RIPPLY2, RMI2, RNASEH2A, RNASEH2B, RNF144A, RNF157, RNF17, RNF183, RNF213, RNF214, RNF216, RNF224, RNF26, RNF34, RNF4, RNF41, RNF44, RNF8, RNFT2, RNPS1, ROBO1, RP1, RPA1, RPAP1, RPIA, RPL10L, RPL39L, RPRM, RPRML, RPS6KC1, RPTOR, RRAGD, RRM1, RRM2, RRP1B, RTBDN, RTKN2, RTN2, RTN3, RUMY1, RUMY2, RUMY4, RUNDC1, RUSC1, S100A10, S100P, SAAL1, SACK1D, SAE1, SAGE1, SALL2, SALL4, SAMD1, SAMD13, SAP130, SAP30, SART3, SASS6, SATB2, SCAMP5, SCARA3, SCGN, SCML2, SCN1A, SCRT1, SCUBE3, SEC61A1, SEMA3F, SEMA4F, SENP1, SEPHS1, SERPINI1, SESTD1, SEZ6, SEZ6L2, SF3A3, SF3B3, SFN, SGCE, SH2D4B, SH3RF2, SHC3, SHCBP1, SHKBP1, SHOX2, SHQ1, SI, SIGLEC15, SIPA1L2, SIPA1L3, SIX1, SIX2, SIX4, SKA1, SKA2, SKA3, SLBP, SLC12A5, SLC1A4, SLC22A16, SLC22A23, SLC22A8, SLC25A19, SLC25A43, SLC26A2, SLC26A3, SLC26A6, SLC26A7, SLC28A2, SLC29A4, SLC2A11, SLC2A5, SLC30A8, SLC34A3, SLC35A2, SLC35E1, SLC36A1, SLC36A2, SLC38A12, SLC38A6, SLC38A8, SLC39A4, SLC41A3, SLC44A3, SLC44A5, SLC4A2, SLC5A11, SLC6A3, SLC6A4, SLC6A9, SLC7A11, SLC7A13, SLC7A14, SLC7A6, SLC7A6OS, SLC9A4, SLC9A6, SLC9D1, SLCO6A1, SLITRK1, SMAGP, SMAP1, SMARCA4, SMARCAL1, SMARCB1, SMARCC1, SMARCC2, SMARCD1, SMARCE1, SMC1B, SMC2, SMC4, SMG5, SMPD2, SMPX, SMURF1, SMYD3, SNCAIP, SNRPA1, SNX27, SNX7, SNX8, SOBP, SOCS7, SOHLH1, SOHLH2, SORCS3, SORT1, SOSTDC1, SOX12, SOX13, SOX2, SP6, SP8, SPA17, SPAG5, SPAG6, SPATA2, SPATS2, SPATS2L, SPC24, SPC25, SPDYE6, SPEF2, SPESP1, SPIN4, SPINK1, SPINK5, SPP1, SPRYD3, SPTAN1, SQLE, SRD5A3, SRGAP2, SRI, SRPK1, SRSF12, SSR1, SSRP1, SSTR5, SSX1, SSX2, SSX2B, SSX2IP, SSX3, SSX5, ST6GALNAC2, ST6GALNAC5, ST8SIA5, STAMBP, STEAP1, STEAP1B, STEAP2, STIL, STIP1, STK35, STK39, STMN1, STOX1, STRA8, STRBP, STRN4, STX1A, STX6, STXBP4, STXBP5L, STXBP6, SUB1, SUFU, SULT1C2, SULT1C3, SUN3, SUPT16H, SUPT3H, SUV39H2, SUZ12, SVIP, SVOP, SYN3, SYNGR2, SYNGR4, SYP, SYPL1, SYT1, SYT14, SYT5, TAC3, TACC3, TAF5, TAF6, TAGLN2, TAL2, TARBP1, TARDBP, TASP1, TATDN2, TBC1D14, TBC1D16, TBL1XR1, TBP, TCEAL5, TCF19, TCF24, TCHP, TCOF1, TDG, TDP1, TDRD5, TDRKH, TECRL, TERT, TET1, TEX10, TEX101, TEX11, TEX19, TFDP2, TFDP3, TFE3, TFRC, TGIF2, TGIF2LX, TGM3, THAP10, THAP8, THBS4, THEM5, THOC3, TIGD3, TIGD7, TIMELESS, TINAG, TIPIN, TK1, TKTL1, TLCD1, TLK2, TLN2, TLX2, TM4SF20, TM9SF4, TMBIM1, TMC2, TMC7, TMEFF1, TMEM106C, TMEM145, TMEM150B, TMEM164, TMEM168, TMEM17, TMEM182, TMEM184B, TMEM185B, TMEM198, TMEM201, TMEM207, TMEM209, TMEM213, TMEM237, TMEM278, TMEM50A, TMEM65, TMEM69, TMEM74, TMEM98, TMIE, TMPO, TMPRSS15, TNFSF4, TNRC18, TOB2, TOMM34, TONSL, TOP2A, TOPBP1, TOR3A, TP53I3, TP73, TPD52L2, TPM3, TPTE, TPX2, TRAIP, TRAM1L1, TRDN, TRIM16, TRIM24, TRIM31, TRIM32, TRIM37, TRIM45, TRIM50, TRIM52, TRIM59, TRIM6, TRIM65, TRIM67, TRIM68, TRIM71, TRIP13, TRIP4, TRMT2B, TRMT6, TRMT61B, TROAP, TRPM5, TSGA10IP, TSPAN10, TSPEAR, TSPO2, TSPY2, TSSK6, TTC13, TTC23L, TTC39A, TTC5, TTC9C, TTF1, TTF2, TTI1, TTK, TTL, TTLL1, TTLL4, TTLL6, TUBA1B, TUBA1C, TUBA3C, TUBA3E, TUBA4B, TUBAL3, TUBB, TUBB2B, TUBD1, TUBG1, TUFT1, TUG1, TULP3, TULP4, TXNRD1, TYMS, TYRO3, U2AF2, UBA1, UBA2, UBAP2, UBAP2L, UBD, UBE2A, UBE2C, UBE2O, UBE2S, UBE2T, UBE2U, UBE2Z, UBE3B, UBE3C, UBE4B, UBR7, UBTD2, UBXN2A, UCK2, UCN2, UGGT1, UGT2B11, UGT2B28, UGT8, UHRF1, ULK4, UNC119, UNC119B, UNC13B, UNC45A, UNC5D, UNG, UPF3B, UPK1A, UPK3A, USP1, USP11, USP22, USP27X, USP3, USP31, USP39, UTP6, UXS1, VANGL1, VAPB, VASH2, VAT1, VCX, VCX2, VCX3A, VCX3B, VGLL2, VGLL4, VHL, VIL1, VMA12, VMA21, VPS11, VPS33A, VPS33B, VPS37C, VPS45, VPS54, VRK1, VSIG10, VSX1, WASF1, WASF2, WDHD1, WDR4, WDR41, WDR62, WDR76, WDR88, WDSUB1, WFS1, WIPI1, WNK4, WSB2, WSCD1, XAGE5, XIRP2, XK, XPO1, XPO5, XPOT, XPR1, XRCC1, XRCC2, XRCC3, YEATS2, YIF1B, YKT6, YWHAH, YWHAZ, ZBED8L, ZBTB12, ZBTB24, ZBTB3, ZBTB9, ZCCHC17, ZCCHC3, ZDHHC24, ZDHHC3, ZDHHC6, ZFAT, ZFP14, ZFP62, ZFP64, ZFYVE26, ZIC1, ZIC2, ZIC4, ZIC5, ZKSCAN3, ZKSCAN4, ZKSCAN5, ZMYM3, ZNF101, ZNF107, ZNF138, ZNF142, ZNF143, ZNF184, ZNF200, ZNF207, ZNF208, ZNF257, ZNF273, ZNF28, ZNF296, ZNF30, ZNF300, ZNF319, ZNF346, ZNF391, ZNF416, ZNF440, ZNF449, ZNF468, ZNF473, ZNF474, ZNF480, ZNF490, ZNF491, ZNF492, ZNF501, ZNF512, ZNF519, ZNF526, ZNF530, ZNF534, ZNF544, ZNF552, ZNF555, ZNF556, ZNF560, ZNF57, ZNF572, ZNF578, ZNF589, ZNF599, ZNF605, ZNF620, ZNF639, ZNF652, ZNF669, ZNF670, ZNF675, ZNF676, ZNF679, ZNF681, ZNF695, ZNF714, ZNF716, ZNF718, ZNF726, ZNF727, ZNF729, ZNF735, ZNF740, ZNF761, ZNF764, ZNF766, ZNF77, ZNF792, ZNF8, ZNF836, ZNF85, ZNF90, ZNF93, ZNF98, ZNF99, ZP3, ZSCAN16, ZSCAN20, ZSCAN30, ZSCAN5B, ZSWIM5, ZWILCH, ZWINT
Column: Table2.xlsx-Table_S2-2-Unnamed_8

Paper: PMC11649653 (part 11 of 19)
